Gene lists read by software from the paper's tables and supplementary files (Rummagene). Names were converted to human gene symbols, whatever the organism studied; row order is not kept.

Genes (6): FOXI1, GJB2, GJB3, KCNJ10, POU3F4, SLC26A4
Column: 10020_2025_1159_MOESM2_ESM.docx-0-Gene

Paper: PMC11929268
